Gene lists read by software from the paper's tables and supplementary files (Rummagene). Names were converted to human gene symbols, whatever the organism studied; row order is not kept.

Genes (5): CLN3, COX10, CHTF8, TPP1, PPT1
Column: DataSheet1.PDF-7-CDH1
Caption: bioinformatic tools used are readily accessible through the relevant websites, and listed in Table **S1**  Click here for additional data file

Genes (5): TPSAB1, ATM, TAF1, TPK1, TAF8
Column: DataSheet1.PDF-17-Unnamed_0
Caption: bioinformatic tools used are readily accessible through the relevant websites, and listed in Table **S1**  Click here for additional data file

Genes (6): AR, ARID3B, ARID4A, ANAPC2, ATF2, ARNT
Column: DataSheet1.PDF-24-Unnamed_0
Caption: bioinformatic tools used are readily accessible through the relevant websites, and listed in Table **S1**  Click here for additional data file

Genes (7): FOXM1, FRK, E2F4, ENC1, EID1, E4F1, E2F2
Column: DataSheet1.PDF-26-Unnamed_0
Caption: bioinformatic tools used are readily accessible through the relevant websites, and listed in Table **S1**  Click here for additional data file

Genes (6): RBBP8, RBBP9, RBBP7, RBBP5, RBL1, RBBP4
Column: DataSheet1.PDF-30-Unnamed_0
Caption: bioinformatic tools used are readily accessible through the relevant websites, and listed in Table **S1**  Click here for additional data file

Genes (6): CASP9, CASP2, CASP8, CASP7, CASP6, CASP3
Column: DataSheet1.PDF-33-CASP10
Caption: bioinformatic tools used are readily accessible through the relevant websites, and listed in Table **S1**  Click here for additional data file

Paper: PMC3897220
